Gene lists read by software from the paper's tables and supplementary files (Rummagene). Names were converted to human gene symbols, whatever the organism studied; row order is not kept.

Genes (2397): AAK1, AAMDC, AASS, ABCC1, ABCC3, ABHD17C, ABHD2, ABL2, ABLIM1, ABR, ABRACL, ACAA2, ACAT1, ACIN1, ACO2, ACOX1, ACP1, ACP6, ACSL1, ACSL3, ACSS3, ACTR2, ACVR1, ACVR2A, ACYP2, ADAM10, ADAM17, ADAM9, ADAMTS6, ADAMTS9, ADD1, ADD3, ADGRA3, ADGRF4, ADGRG1, ADGRL2, ADGRV1, ADI1, ADIPOR1, ADNP, ADSS2, AEBP2, AFAP1, AFF1, AFF4, AFTPH, AGAP1, AGBL4, AGO1, AGO3, AGO4, AGPAT3, AGR2, AGRN, AHDC1, AHNAK, AHR, AIG1, AKAP13, AKAP6, AKAP7, AKIRIN1, AKIRIN2, AKR1C2, ALCAM, ALDH3A2, ALKBH3, AMPH, AMZ1, AMZ2, ANAPC4, ANG, ANKH, ANKLE2, ANKRD10, ANKRD11, ANKRD12, ANKRD17, ANKRD28, ANKRD29, ANKS1A, ANKS1B, ANKS6, ANTXR2, ANXA2, ANXA3, ANXA5, AOPEP, AP1G1, AP2A2, AP2B1, AP3D1, AP4S1, APAF1, APBB2, APH1A, APP, APPBP2, APPL2, AR, ARAP2, ARB2A, AREG, ARFGAP3, ARFGEF1, ARFGEF2, ARFGEF3, ARFIP1, ARHGAP18, ARHGAP20, ARHGAP21, ARHGAP26, ARHGAP42, ARHGAP44, ARHGAP5, ARHGEF10, ARHGEF11, ARHGEF12, ARHGEF18, ARHGEF28, ARHGEF3, ARHGEF38, ARHGEF7, ARID1A, ARID3A, ARID3B, ARID4B, ARID5B, ARIH1, ARL15, ARL8A, ARL8B, ARLN, ARNT, ARNT2, ARPC5, ARRB1, ARSD, ASAH1, ASAP1, ASAP2, ASB3, ASB7, ASCC3, ASH1L, ASH2L, ASPH, ASXL2, ATAD2B, ATAT1, ATF1, ATF2, ATF4, ATF7, ATF7IP, ATG16L1, ATG7, ATL2, ATN1, ATOSA, ATP11B, ATP13A5, ATP1B1, ATP2C1, ATP5F1A, ATP5F1E, ATP5IF1, ATP5MC3, ATP5ME, ATP5MJ, ATP5PF, ATP6V1A, ATP6V1B2, ATP6V1C1, ATP6V1E1, ATP6V1E2, ATP6V1G1, ATP6V1H, ATP8A1, ATP9A, ATRX, ATXN1, ATXN2, ATXN7, ATXN7L3B, AUH, AUTS2, AVIL, AZIN1, B4GALNT3, B4GALT1, B4GALT4, B4GALT5, BABAM2, BACE2, BACH1, BACH2, BAG4, BAG6, BAIAP2, BAIAP2L1, BAZ1A, BAZ2A, BAZ2B, BBS9, BBX, BCAM, BCAR1, BCAR3, BCAS1, BCAS2, BCL10, BCL2L11, BCL9, BCLAF1, BCOR, BCR, BDKRB2, BEND7, BICD1, BICDL2, BID, BIK, BIN3, BIRC2, BIRC6, BKGD, BLOC1S4, BLTP1, BLZF1, BMAL2, BMF, BMI1, BMP2, BMP2K, BMP7, BMPR1B, BMPR2, BNIP3L, BOD1L1, BPTF, BRAF, BRD1, BRD2, BRD3, BRD8, BRI3, BROX, BRWD1, BRWD3, BSDC1, BTBD3, BTBD9, BTC, BTG1, BZW1, C11orf58, C12orf57, C14orf119, C15orf40, C17orf58, C18orf21, C1D, C1GALT1, C1orf56, C22orf39, C9orf72, CA2, CAB39, CACNA1H, CACNB2, CACNB4, CADPS2, CALCOCO1, CAMK1D, CAMK2D, CAMK2N1, CAMKMT, CAMSAP2, CAPN2, CAPN7, CAPN8, CARD14, CARS1, CASD1, CASP6, CAST, CAT, CBFB, CBLB, CBX4, CCAR2, CCDC117, CCDC122, CCDC125, CCDC144A, CCDC146, CCDC149, CCDC174, CCDC186, CCDC25, CCDC28A, CCDC50, CCDC63, CCDC68, CCDC91, CCDC93, CCN1, CCNC, CCND3, CCNG2, CCNH, CCNI, CCNJL, CCNO, CCNT2, CCPG1, CCSER1, CD163L1, CD24, CD2AP, CD302, CD46, CD55, CD63, CD9, CDC14B, CDC40, CDC42BPA, CDC42BPB, CDC42EP3, CDC50A, CDC73, CDK12, CDK13, CDK14, CDK17, CDK19, CDK6, CDKN1A, CDRT4, CEBPB, CEBPZ, CEBPZOS, CECR2, CENPC, CEP126, CEP15, CEP162, CEP170, CEP350, CEP95, CERS2, CERS4, CERS6, CFAP44, CFL2, CGN, CHD3, CHD4, CHD8, CHFR, CHIC2, CHML, CHMP1B, CHMP3, CHMP4C, CHPF, CHST11, CHSY3, CIAO1, CIB1, CIBAR1, CILK1, CIRBP, CIRSR, CITED2, CKAP4, CKB, CLASP1, CLCN3, CLDND1, CLK1, CLN8, CLSTN1, CLSTN3, CLTC, CLU, CMC1, CMIP, CMTM6, CMTM8, CMTR2, CNKSR3, CNN2, CNNM2, CNOT12, CNOT2, CNOT4, CNOT6, CNOT6L, CNOT7, CNOT8, COA5, COBL, COG3, COG6, COIL, COL18A1, COL24A1, COL28A1, COL4A3, COL4A4, COMMD3, COMMD5, COMMD6, COP1, COPA, COPB1, COPB2, COPG1, CORO2A, COX10, COX14, COX4I1, COX5B, COX7A2, COX7A2L, COX7B, COX7C, COX8A, CP, CPE, CPEB2, CPEB4, CPLANE1, CPNE4, CPSF3, CPSF6, CRABP1, CRACD, CRACR2A, CRADD, CRBN, CREB3L2, CREBBP, CREBRF, CRIM1, CRIPT, CROCC, CRPPA, CRTC3, CRYBG3, CRYL1, CSAD, CSDE1, CSGALNACT1, CSNK1A1, CSNK1D, CSNK1E, CSNK1G3, CSNK2A1, CSPP1, CSTB, CSTPP1, CTBP1, CTDSP2, CTHRC1, CTNNB1, CTNNBIP1, CTNND1, CTNND2, CTSB, CTTNBP2NL, CUEDC1, CUL3, CUL5, CWC22, CXADR, CXCL8, CXXC4, CXXC5, CYBRD1, CYFIP2, DACH1, DAP, DARS1, DAZAP2, DBN1, DCAF5, DCAF6, DCAF7, DCBLD2, DCLK1, DCP1B, DCTN4, DCTN6, DCUN1D1, DCUN1D4, DDAH1, DDI2, DDR1, DDX1, DDX17, DDX19B, DDX27, DDX42, DDX5, DDX52, DDX59, DECR1, DELE1, DENND11, DENND2C, DENND5B, DERA, DESI2, DGKD, DGKI, DGUOK, DHCR24, DHRS3, DHX15, DHX40, DIP2A, DIP2B, DIS3L2, DISC1, DLG2, DLG3, DLGAP4, DMRTA1, DNAAF11, DNAAF9, DNAH14, DNAJB14, DNAJB2, DNAJC12, DNAJC13, DNAJC22, DNAJC3, DNAJC5, DNM1L, DNM3, DNMT3A, DNTTIP1, DOCK11, DOCK3, DOCK4, DOCK5, DOCK9, DORIP1, DPF2, DPM1, DPM3, DPY19L1, DPY30, DPYD, DRAM1, DSE, DSP, DSTN, DSTYK, DTD2, DTNA, DTNB, DTNBP1, DTWD1, DUSP4, DUSP6, DYNC1I2, DYNC1LI2, DYNC2LI1, E2F6, EAF1, EAPP, EBF4, EBPL, ECE1, ECHDC1, EDN1, EEF1A1, EEF1B2, EEPD1, EFCAB14, EFL1, EFNA1, EFNA5, EGFR, EGR1, EHF, EIF1, EIF1B, EIF2B4, EIF3L, EIF4A2, EIF4B, EIF4G3, EIF5, EIPR1, ELAPOR1, ELF1, ELF2, ELF5, ELK3, ELK4, ELL2, ELP3, EMC2, EMCN, EML4, EML5, ENAH, ENPP1, ENSA, ENTPD3, ENTPD4, EP300, EPAS1, EPB41L2, EPB41L4A, EPC2, EPHA6, EPHB6, EPN2, EPS8L2, ERBB2, ERBB3, ERBIN, ERC1, ERCC3, ERCC5, ERCC6L2, ERG, ERGIC2, ERICH1, ERLEC1, ERN1, ERO1A, ERP44, ERRFI1, ESCO1, ESRP1, ESRRA, ETFA, ETNK1, ETS2, ETV3, ETV5, ETV6, EVA1B, EVI5, EVL, EXOC1, EXOC2, EXOC4, EXOC6B, EXOC7, EXPH5, EXTL3, EYA2, EYA4, F11R, FAAH2, FAAP20, FAF1, FAM107B, FAM110C, FAM114A1, FAM117B, FAM13A, FAM162A, FAM168B, FAM171B, FAM177A1, FAM193A, FAM20C, FAM217B, FAM222B, FAM89A, FAM91A1, FANCM, FARP1, FAXC, FAXDC2, FBRS, FBXL14, FBXL17, FBXL20, FBXL4, FBXL7, FBXO11, FBXO21, FBXO25, FBXO3, FBXO32, FBXO33, FBXO38, FBXW11, FBXW7, FCHO2, FDFT1, FDX1, FEM1B, FEZ2, FGD4, FGD6, FGF12, FGF13, FHIP1A, FHIP2A, FHIP2B, FIBCD1, FIGN, FIP1L1, FKBP3, FLII, FLVCR2, FMC1, FMNL2, FN1, FNBP1, FNBP1L, FNDC3A, FNDC3B, FNIP1, FNTA, FOXA1, FOXD1, FOXJ3, FOXN3, FOXO1, FOXO3, FOXP1, FOXP2, FOXP4, FRAS1, FRY, FRYL, FTSJ3, FURIN, FXR1, FXYD3, FYRD1, G2E3, GAB1, GAB2, GABARAPL1, GABARAPL2, GADD45G, GALNT1, GALNT10, GALNT12, GALNT13, GALNT2, GALNT7, GAN, GAPDH, GAREM1, GARRE1, GATA6, GATAD2B, GBE1, GBX2, GCC2, GCLC, GCNT1, GDE1, GDPD1, GEMIN2, GJB2, GLCCI1, GLCE, GLG1, GLI3, GLIS3, GNA13, GNAQ, GNB1, GNB5, GNG12, GNG5, GNL3, GNPDA1, GNS, GOLGA3, GOLGA4, GOLGA7, GOLGB1, GOLM1, GOLPH3L, GON4L, GOPC, GORAB, GORASP2, GOSR1, GPATCH2, GPBP1L1, GPC6, GPD2, GPHRB, GPR137B, GPR37, GPR39, GPRC5C, GPX4, GRAMD1A, GRAMD2B, GRB10, GRB7, GRHL1, GRID1, GRIP1, GRM4, GRSF1, GSK3B, GSN, GSR, GTF2B, GTF2E2, GTF2IRD1, GTF3C2, GTF3C3, GTPBP8, GUCY1A1, GUCY1A2, GULP1, GYG1, GYG2, H3-3A, HACD2, HBP1, HDAC7, HDAC8, HDGFL3, HDLBP, HDX, HEATR5A, HEATR5B, HEATR6, HEBP2, HECA, HECTD1, HECTD4, HELZ, HERPUD1, HERPUD2, HES1, HGSNAT, HIBCH, HID1, HIF1A, HIGD1A, HIGD2A, HIP1R, HIPK1, HIPK2, HIVEP1, HIVEP2, HMBOX1, HMG20A, HMGA2, HMGCS1, HNF4G, HNMT, HNRNPC, HNRNPDL, HNRNPH1, HOMER1, HOMER3, HOOK3, HOXB7, HOXC9, HPCAL1, HPS3, HRK, HS3ST5, HS6ST1, HS6ST2, HSBP1, HSBP1L1, HSCB, HSD17B11, HSPA1B, HSPA8, HSPH1, IAH1, ICA1, ICE1, ID2, IDH1, IER5L, IFNGR1, IFNGR2, IFT20, IGBP1, IGF2BP2, IK, IKBIP, IKBKB, IKZF2, IL18, IL20RA, IL6R, IMMP1L, INAVA, ING4, INO80D, INPP4A, INPP4B, INPP5A, INPPL1, INSIG1, INSIG2, INTS10, INTS3, INTS6, INTS9, INVS, IP6K2, IQSEC1, IREB2, IRF2BP2, IRX2, ISCA1, ISG20, IST1, ITFG1, ITFG2, ITGA3, ITGA5, ITGA6, ITGAV, ITGB1BP1, ITGB6, ITM2B, ITPR2, ITPRIPL2, ITSN2, JADE1, JAG1, JAK1, JARID2, JAZF1, JHY, JMY, JPH3, KALRN, KANSL1L, KARS1, KAT2B, KAT6A, KATNIP, KCND3, KCNK1, KCNMB4, KCTD1, KCTD10, KDM2B, KDM3A, KDM5A, KDM5B, KDM6B, KDM7A, KHDRBS3, KHNYN, KIAA0232, KIAA0319L, KIAA0513, KIAA0825, KIAA1191, KIAA1549, KIAA1671, KIDINS220, KIF13B, KIF1B, KIF26B, KIF3C, KIFAP3, KLC1, KLF12, KLF3, KLF4, KLF5, KLF7, KLHL2, KLHL20, KLHL24, KLHL28, KLHL29, KLHL36, KLHL5, KLHL8, KMT5B, KPNA3, KRAS, KRCC1, KRR1, KRT10, KRT81, L3MBTL3, LACC1, LAMA3, LAMC1, LAMTOR3, LANCL2, LARP1B, LARP6, LARP7, LASP1, LATS1, LATS2, LCLAT1, LCOR, LCORL, LDAH, LDHB, LDLR, LDLRAD4, LEF1, LEMD3, LEPROTL1, LFNG, LGALS3, LGR4, LHFPL2, LHFPL6, LIMCH1, LIMD1, LIMS1, LIPH, LITAF, LMAN1, LMBR1L, LMBRD1, LMO2, LMO4, LMO7, LNX1, LNX2, LONP2, LONRF3, LOX, LPAR1, LPCAT1, LPIN1, LPIN2, LPP, LRATD1, LRATD2, LRBA, LRCH1, LRIF1, LRIG3, LRP10, LRP11, LRP12, LRP1B, LRP5, LRP6, LRRC69, LRRC75A, LSM1, LTBR, LUZP1, LUZP2, LYN, LYPD1, LYPLAL1, LYRM2, LYSMD3, M6PR, MACC1, MACF1, MACO1, MACROD2, MAF, MAF1, MAFG, MAGED1, MAGEF1, MAGI1, MALL, MAN1A2, MANBA, MAP1B, MAP1LC3B, MAP2K3, MAP2K4, MAP2K5, MAP3K13, MAP3K2, MAP3K20, MAP3K21, MAP3K3, MAP3K5, MAP3K7, MAP4K3, MAP7, MAP9, MAPK6, MAPRE2, MARCHF1, MARCHF7, MARCHF9, MARCKS, MARF1, MARK1, MARK2, MARVELD3, MAVS, MBD5, MBD6, MBIP, MBNL1, MBNL2, MBOAT2, MBP, MBTPS1, MCCC1, MCF2L2, MCFD2, MCL1, MCM3AP, MCM9, MCPH1, MCRIP1, MCTP1, MCTP2, MDGA2, MDK, ME1, MECOM, MECP2, MED1, MED10, MED13, MED15, MED23, MED4, MEF2A, MEF2C, MEF2D, MEIS1, MEIS2, MEIS3, MESD, METTL23, METTL25, MEX3A, MFF, MFHAS1, MFSD6, MGA, MGAT4A, MGAT5, MGST1, MIA2, MIA3, MIB1, MICAL3, MICU2, MID1, MIDN, MIGA1, MIMS2, MINDY3, MIPOL1, MIS18BP1, MISP, MITD1, MKLN1, MKNK2, MKRN1, MLF2, MLLT6, MLXIP, MLYCD, MMADHC, MOB1A, MOB1B, MOB3B, MON1B, MON2, MORF4L1, MORN2, MPHOSPH8, MPLKIP, MPP7, MRFAP1, MRFAP1L1, MRPL30, MRPL33, MRPL51, MRPL57, MRPL9, MRPS14, MRPS21, MRPS6, MRTFA, MSH6, MSI1, MSI2, MSMB, MSMO1, MSRA, MSRB3, MT2A, MTA3, MTHFD2L, MTLN, MTMR14, MTMR3, MTMR9, MTRF1L, MTSS1, MTURN, MTUS1, MUC5B, MUCL1, MVP, MXD1, MXD4, MXI1, MYCBP2, MYLIP, MYO10, MYO5A, MYO6, MYRIP, N4BP1, N4BP2, N4BP2L1, N4BP2L2, NAA35, NAB2, NACA, NACC2, NAP1L1, NARF, NAV1, NAV2, NBAS, NBEA, NBEAL1, NBPF10, NBPF12, NBPF14, NBPF19, NBPF26, NBR1, NCAM1, NCF2, NCK2, NCKAP1, NCKAP5L, NCOA1, NCOA3, NCOA5, NCOR1, NCOR2, NDRG1, NDUFA11, NDUFA2, NDUFA5, NDUFB3, NDUFB4, NDUFB5, NDUFC1, NDUFS1, NDUFS5, NDUFV2, NDUFV3, NEBL, NECTIN4, NEDD4L, NEDD9, NEK7, NELFA, NEO1, NET1, NEU1, NFAT5, NFE2L2, NFIA, NFKB1, NFXL1, NGRN, NHS, NHSL1, NHSL3, NIBAN2, NICOL1, NIPAL1, NIPAL2, NIPBL, NIPSNAP2, NKX2-8, NLK, NMD3, NME7, NOL10, NONO, NOTCH2, NOTCH2NLA, NOTCH2NLC, NOTCH3, NOVA1, NPAS2, NPAS3, NPC1, NPHP3, NPNT, NPTN, NQO1, NR1D2, NR2C2, NR2F1, NR2F2, NR3C1, NR3C2, NR4A2, NRAS, NRCAM, NSD3, NSUN7, NT5C2, NT5DC2, NTN1, NTN4, NUAK1, NUBPL, NUDT14, NUDT19, NUDT9, NUFIP2, NUP42, NXPH1, OCIAD1, OCIAD2, ODF2L, OGA, OLA1, OLFM2, ONECUT1, ONECUT2, OPHN1, OPN3, ORAI2, ORAI3, ORC4, ORMDL1, OSBP, OSBPL10, OSBPL1A, OSBPL2, OSBPL6, OSBPL8, OSMR, OST4, OTUD7B, OTULINL, OXR1, P4HA1, PABPC1, PABPN1, PACS1, PACSIN2, PAFAH1B2, PAG1, PAIP2, PAK1, PALM2AKAP2, PAN3, PAPOLG, PAPSS1, PARD3, PARD3B, PARM1, PARP11, PARP8, PARVA, PATZ1, PAWR, PAX9, PBRM1, PBXIP1, PCBP2, PCBP3, PCCA, PCDH1, PCDHB2, PCGF3, PCM1, PCMTD1, PCMTD2, PCNX2, PDCD6IP, PDCD7, PDE4D, PDE4DIP, PDE5A, PDE8A, PDE9A, PDGFC, PDIA6, PDLIM5, PDS5A, PDSS2, PDXK, PEAK1, PEG10, PELI2, PERP, PET100, PEX11B, PEX13, PEX2, PEX39, PFDN4, PGD, PGM1, PGM2, PGM2L1, PGM3, PGPEP1, PGRMC2, PHACTR2, PHC2, PHF20L1, PHF23, PHF3, PHIP, PHLDA1, PHLDA2, PHLDA3, PHTF1, PI4KB, PIAS1, PIAS3, PID1, PIGC, PIGF, PIK3C2A, PIK3C2B, PIK3C3, PIK3CA, PIKFYVE, PIN4, PIP5K1A, PITPNC1, PJA2, PKD2, PKM, PKN2, PKP4, PLA2G12A, PLCB1, PLCB4, PLCG2, PLD1, PLEC, PLEKHA2, PLEKHA3, PLEKHA5, PLEKHA6, PLEKHA7, PLEKHB2, PLEKHF2, PLEKHG1, PLEKHH2, PLEKHS1, PLOD2, PLPP3, PLPP5, PLRG1, PLS3, PMEPA1, PMP22, PNISR, PNKD, PNN, PNPLA2, PNRC1, POFUT3, POGZ, POLB, POLD4, POLE4, POLR1D, POLR2B, POLR2L, POLR3C, POLR3GL, PON2, PPARD, PPARG, PPCS, PPIL2, PPIL4, PPM1B, PPM1D, PPM1L, PPME1, PPP1CB, PPP1R10, PPP1R12A, PPP1R15A, PPP1R15B, PPP1R21, PPP1R3B, PPP1R3D, PPP1R9A, PPP2CB, PPP2R2A, PPP2R3C, PPP3CA, PPP3CC, PPP4R1, PPP4R3B, PPP6R2, PPP6R3, PRAG1, PRDM2, PRDM5, PRDX6, PRH1, PRICKLE1, PRICKLE2, PRKAA1, PRKAA2, PRKACB, PRKAR1A, PRKAR2A, PRKCA, PRKCE, PRKCH, PRKD1, PRKD3, PRKG1, PRMT2, PRNP, PRORP, PROS1, PRPF39, PRPF40A, PRPF6, PRR15, PRRC1, PRRC2C, PRRG1, PRSS16, PRTFDC1, PRUNE1, PSD3, PSD4, PSMB4, PSMD6, PSME4, PSORS1C1, PTGFRN, PTGR1, PTK7, PTPN1, PTPN12, PTPN14, PTPN2, PTPN21, PTPN6, PTPRB, PTPRE, PTPRF, PTPRG, PTPRN2, PTRHD1, PTTG1IP, PUM1, PUM2, PWWP3A, PXDN, PXN, PYGB, PYURF, QSOX1, RAB10, RAB11B, RAB11FIP1, RAB12, RAB1A, RAB21, RAB22A, RAB25, RAB27B, RAB29, RAB31, RAB32, RAB39B, RAB3GAP1, RAB3GAP2, RAB40B, RAB40C, RAB4A, RAB5A, RAB5B, RABEP2, RABGAP1L, RABGEF1, RAE1, RAI1, RAI14, RALBP1, RALGAPA1, RALGAPA2, RALGPS2, RANBP10, RANBP2, RAP1B, RAPGEF2, RAPGEF5, RASA2, RASEF, RASGEF1B, RASSF3, RASSF5, RB1, RB1CC1, RBBP6, RBCK1, RBFOX2, RBM23, RBM26, RBM47, RBM5, RBMS1, RBMS2, RBPJ, RBX1, RC3H1, RDH10, REPS2, RERE, REST, REV1, REXO2, RFC1, RFX7, RGL1, RGS10, RGS17, RGS6, RHOQ, RHOU, RICTOR, RILPL2, RIMKLB, RIMS2, RIN2, RIOK3, RIOX2, RIPK4, RIT1, RMND5A, RNASE4, RNASEH1, RNASEH2B, RND1, RND3, RNF10, RNF103, RNF11, RNF114, RNF115, RNF130, RNF139, RNF144A, RNF144B, RNF145, RNF146, RNF170, RNF181, RNF19A, RNF2, RNF44, RNF6, RNF7, RNFT1, RNMT, RO60, ROBO1, ROBO2, ROCK1, ROCK2, ROMO1, RORA, RPF1, RPL15, RPL21, RPL22, RPL23, RPL23A, RPL24, RPL27A, RPL30, RPL31, RPL32, RPL34, RPL36, RPL37, RPL37A, RPL38, RPL41, RPL9, RPLP2, RPRD2, RPS12, RPS13, RPS17, RPS18, RPS20, RPS21, RPS27, RPS27A, RPS28, RPS29, RPS3A, RPS6KB1, RPS7, RPS8, RRAGD, RRBP1, RSF1, RSL24D1, RSRP1, RTF2, RTN2, RTN4, RUNX1, RUNX2, RXRB, RXYLT1, RYK, S100A10, S100A2, S100P, SACK1G, SAFB, SAFB2, SAMD12, SAMD4A, SAP18, SARAF, SASH1, SAT1, SAT2, SATB1, SATB2, SBF2, SBK1, SBNO1, SCAPER, SCD5, SCFD1, SCGB2B2, SCN1B, SCNM1, SCOC, SCP2, SCYL2, SDC1, SDC4, SDCBP, SDCCAG8, SDF2, SDHAF2, SDHD, SDK2, SEC11C, SEC13, SEC14L1, SEC22B, SEC23A, SEC24B, SEC24D, SEC31A, SEC61B, SEC61G, SECISBP2L, SEL1L3, SELENBP1, SELENOF, SELENOH, SELENOI, SEMA3E, SEMA4B, SEMA5A, SENP6, SEPTIN10, SEPTIN9, SERGEF, SERINC1, SERINC3, SERINC5, SERP1, SERPINB1, SERTAD2, SESN3, SESTD1, SETBP1, SETD2, SETD5, SETDB1, SF3B6, SFMBT2, SGCE, SGMS1, SGMS2, SGSM2, SH2D4A, SH3BGRL, SH3BGRL2, SH3BP4, SH3D19, SH3GL3, SH3GLB1, SH3PXD2A, SH3RF1, SH3YL1, SHANK2, SHC1, SHISA9, SHLD1, SHMT2, SHPRH, SHROOM3, SIAH1, SIK2, SIKE1, SIMC1, SIN3A, SINHCAF, SLAIN2, SLC16A7, SLC22A15, SLC22A23, SLC25A16, SLC25A21, SLC25A24, SLC25A36, SLC25A46, SLC27A2, SLC2A13, SLC30A6, SLC30A7, SLC30A9, SLC35H1, SLC37A1, SLC37A3, SLC38A10, SLC38A2, SLC39A7, SLC41A1, SLC41A2, SLC44A5, SLC49A4, SLC4A1AP, SLC4A4, SLC6A16, SLC6A6, SLC6A8, SLC8A1, SLC9D1, SLF1, SLFN5, SLIT2, SLITRK6, SLMAP, SLPI, SLU7, SLX4IP, SMAD1, SMAD3, SMAD4, SMAD5, SMAD9, SMAP1, SMARCA5, SMARCAD1, SMARCC1, SMARCD1, SMC5, SMC6, SMCO4, SMDT1, SMIM10L1, SMIM14, SMIM19, SMIM20, SMIM26, SMIM31, SMIM8, SMPD1, SMURF2, SMYD3, SNAP29, SNED1, SNRPE, SNTB1, SNTN, SNX27, SNX3, SNX6, SNX7, SOBP, SOCS2, SON, SORBS3, SORL1, SOS1, SOWAHC, SOX11, SOX4, SOX6, SOX9, SP3, SPAG1, SPAST, SPATA13, SPATA6, SPATA7, SPATS2, SPATS2L, SPDYA, SPECC1, SPIN1, SPIRE1, SPIRE2, SPOP, SPPL3, SPRED1, SPRED2, SPRING1, SPRY4, SPTBN1, SPTBN2, SPTSSA, SQSTM1, SRBD1, SREBF2, SRGAP1, SRP19, SRP54, SRRM1, SRSF11, SSBP3, SSH2, SSR1, ST13, ST3GAL1, ST3GAL5, STAM2, STAMBP, STARD8, STAT3, STAU1, STAU2, STK3, STK38, STK38L, STON1, STOX2, STRAP, STRN, STRN3, STX12, STX16, STX18, STX1A, STX3, STX5, STX6, STX7, STX8, STXBP4, STXBP5, STYXL1, SUB1, SUCLA2, SUGT1, SULF2, SUMO1, SUMO3, SUPT20H, SUPT4H1, SUPT6H, SUPT7L, SUSD6, SVIP, SWAP70, SYF2, SYNJ2BP, SYNRG, SYT16, SYT17, TAB2, TAF1, TAF11, TAF1B, TAF1D, TAF7, TANC1, TANC2, TANK, TAOK1, TAPT1, TARS1, TARS2, TASP1, TAX1BP1, TBC1D1, TBC1D16, TBC1D19, TBC1D2, TBC1D22A, TBC1D23, TBC1D2B, TBC1D30, TBC1D4, TBC1D5, TBC1D8, TBC1D9B, TBCK, TBK1, TBL1XR1, TBPL1, TBX3, TCAF1, TCAIM, TCF25, TCP11L2, TDP2, TEAD3, TEC, TEP1, TERF2IP, TES, TET3, TFAP2A, TFDP2, TFF3, TFG, TGFB1, TGFBR2, TGIF1, TGOLN2, THADA, THEM4, THOC7, THRB, THUMPD2, THUMPD3, TIA1, TIMM13, TIPRL, TJP1, TJP2, TLE1, TLE3, TLE5, TLK1, TLK2, TLNRD1, TM2D1, TM2D2, TMA7, TMBIM6, TMCC1, TMCO1, TMEM123, TMEM131, TMEM131L, TMEM135, TMEM178B, TMEM18, TMEM184B, TMEM230, TMEM232, TMEM258, TMEM263, TMEM33, TMEM35B, TMEM41A, TMEM50A, TMEM59, TMEM65, TMEM87A, TMEM9, TMLHE, TMOD2, TMOD3, TMSB10, TMTC1, TMTC2, TNFAIP1, TNFAIP8, TNFRSF10B, TNFRSF1A, TNFRSF21, TNIK, TNKS, TNKS2, TNPO1, TNRC18, TNRC6B, TNRC6C, TNS2, TNS3, TOB2, TOGARAM1, TOM1L2, TOMM20, TOP2B, TOX4, TP53BP2, TP53INP1, TPK1, TPM2, TPT1, TRAF4, TRAF5, TRAK1, TRAM1, TRAPPC10, TRAPPC12, TRAPPC2B, TRAPPC6B, TRERF1, TRIB1, TRIM13, TRIM26, TRIM27, TRIM33, TRIM37, TRIM44, TRIM8, TRIO, TRIP10, TRIP12, TSC22D1, TSGA10, TSHZ3, TSLIG3A, TSPAN12, TSPAN3, TSPAN5, TSPAN8, TSPAN9, TSPYL1, TSTD1, TTC14, TTC17, TTC19, TTC3, TTC32, TTC33, TUBD1, TUFT1, TULP3, TUSC3, TUT7, TVP23C, TWF2, TWSG1, TXNDC5, TXNDC9, TXNRD1, TYW3, UACA, UBA6, UBALD2, UBAP2L, UBC, UBE2B, UBE2D1, UBE2D3, UBE2E1, UBE2E2, UBE2E3, UBE2H, UBE2J1, UBE2K, UBE2L3, UBE2Q1, UBE2Q2, UBE2V1, UBE3A, UBL5, UBLCP1, UBN2, UBR2, UBR3, UBR5, UBTD2, UBXN2A, UBXN4, UBXN6, UCHL3, UFL1, UFM1, UGDH, UGT2B15, ULBP2, ULK1, UNC50, UPP1, UPP2, UQCC5, UQCR10, UQCR11, UQCRB, UQCRH, UQCRQ, USF3, USP10, USP15, USP22, USP24, USP32, USP33, USP34, USP38, USP43, USP46, USP47, USP48, USP53, USP8, UST, UTP3, UTRN, UXS1, VAPB, VASP, VAV3, VEGFA, VEGFB, VEGFC, VEZF1, VGLL4, VMP1, VOPP1, VPS13A, VPS13B, VPS13D, VPS35L, VPS36, VPS37A, VPS37B, VPS45, VPS54, VPS72, VTA1, WAC, WASF2, WASF3, WASHC3, WASHC4, WASHC5, WASL, WBP11, WBP1L, WBP2, WDFY1, WDFY3, WDR26, WDR48, WDR6, WDR70, WDR82, WEE1, WHAMM, WIPF2, WIPI1, WIPI2, WLS, WNK1, WNT2B, WNT4, WSB1, WSB2, WWP1, WWP2, WWTR1, XKR6, XPC, XPO7, XPOT, XRN1, YAP1, YBEY, YBX3, YEATS2, YES1, YIPF3, YIPF4, YIPF5, YPEL2, YPEL3, YPEL5, YTHDC1, YTHDF1, YTHDF2, YWHAQ, YWHAZ, ZBED11, ZBTB38, ZBTB4, ZBTB44, ZC3H12C, ZC3H14, ZCCHC14, ZDHHC13, ZDHHC17, ZDHHC20, ZDHHC5, ZDHHC7, ZFAND3, ZFAND5, ZFAND6, ZFC3H1, ZFHX3, ZFP36L1, ZFP36L2, ZFP64, ZMAT3, ZMYM2, ZMYM4, ZMYM5, ZNF148, ZNF19, ZNF195, ZNF217, ZNF219, ZNF226, ZNF229, ZNF24, ZNF254, ZNF26, ZNF276, ZNF280D, ZNF281, ZNF286A, ZNF292, ZNF322, ZNF345, ZNF346, ZNF385A, ZNF429, ZNF430, ZNF431, ZNF451, ZNF493, ZNF506, ZNF512B, ZNF552, ZNF585A, ZNF585B, ZNF586, ZNF592, ZNF609, ZNF625, ZNF638, ZNF644, ZNF652, ZNF664, ZNF675, ZNF680, ZNF703, ZNF704, ZNF708, ZNF713, ZNF718, ZNF721, ZNF736, ZNF740, ZNF749, ZNF790, ZNF821, ZNF827, ZNF91, ZNF92, ZNF93, ZNFX1, ZNHIT6, ZRANB2, ZSWIM6, ZXDC, ZYG11B
Column: 13073_2024_1407_MOESM9_ESM.xlsx-RT_CS2_Features-gene

Paper: PMC11572372 (part 3 of 5)
